Gene lists read by software from the paper's tables and supplementary files (Rummagene). Names were converted to human gene symbols, whatever the organism studied; row order is not kept.

Genes (59): FOSL1, S100A9, IL10RA, TLR2, E2F3, EGFR, KDM5A, CXCL8, BTK, RUNX1, HIPK2, INS, C5, TNFRSF1A, IGFBP2, NRIP1, PCK1, CSF2, CTNNB1, IL6, UCHL1, TNF, NR3C2, S100A8, TAL1, KITLG, PRKCQ, SURF1, PML, SP1, OTX2, PTGER2, HTT, SPRY2, RABL6, TRIM24, AREG, C5AR1, MAPK1, EGR1, TRAP1, ETS1, ABL1, STAT3, TGFB1, TNFSF12, CCND1, EHF, DNMT3A, ACKR2, NCF1, MAP4K4, FN1, IL1A, SERTAD2, RICTOR, PPRC1, TET2, NRG1
Column: NIHMS1627845-supplement-2.xls-Table_S1A-Table_S1A_List_of_Activated_Predicted_Upstream_Regulators_at_7_dpi
Caption: 2016; Krämer et al., 2014; Wang et al., 2011; Figures 1A, 1B, and S1A; **Tables S1**

Genes (54): INSR, TP53, SCGB1A1, NCSTN, RB1, IFNA2, LMX1B, TFAM, GATA2, IFNL4, FZD9, KLF15, IKZF1, NKX2-1, NRF1, IFNAR1, RBL2, DMD, CFTR, NPR1, TRAF3, FADD, DICER1, IRF3, RIGI, BCL3, OMA1, PPARD, PPARA, IFNL1, IRF9, IRF7, FOXA2, MSR1, NEUROG1, IRF5, PPARG, LMX1A, CTLA4, PLA2R1, CGAS, HSPA5, PDCD1, STAT1, TNK1, CDKN1A, IFNB1, IGF1R, MAVS, GLIS2, PPARGC1A, PRKAA2, PPARGC1B, MTOR
Column: NIHMS1627845-supplement-2.xls-Table_S1B-Table_S1B_List_of_Inhibited_Predicted_Upstream_Regulators_at_7_dpi
Caption: 2016; Krämer et al., 2014; Wang et al., 2011; Figures 1A, 1B, and S1A; **Tables S1**

Genes (447): SOX11, GPER1, CXCL12, MAP3K8, HDAC6, LIF, MACROH2A1, ADORA2B, TP63, PKM, ZBTB16, HIF3A, PTPN11, ASXL1, BCL6, NR1H2, NR1I3, MTM1, IL13, IRAK3, CD28, ALOX15, NQO1, IL17A, DCN, LGALS3, MAPK9, CAMK4, WT1, FGF1, DYRK1A, CD46, DOCK8, MITF, FLCN, ERBB4, ATF3, ELK1, PTEN, FOS, TSC1, ALOX5, FOXC2, EP300, DNASE2, ERBB2, CSF1, JUND, IL2, NOD2, MUC1, COL18A1, CARM1, EIF2AK2, STAT4, BMP4, ADORA2A, RET, ITGB1, UCP1, YAP1, MAP3K7, EGLN1, LCN2, IKBKG, THRB, MSTN, SCD, SRF, MYC, IFIH1, ESR1, GATA6, POR, VCAN, STAT5B, HMGB1, PLAU, ADM2, TWIST2, FOXO3, FOXO1, SMARCA4, CD40LG, SMAD4, MAPKAPK2, FGF2, NEDD9, ZBTB20, NOS1, IL1R1, COL6A1, CREB1, EFNA5, GJA1, HNF4A, IRF1, ANXA2, KLF11, MECP2, CHUK, RPSA, ASXL2, TIMP1, SOCS1, SHC1, PDLIM2, MMP12, MDM2, ESRRA, KEAP1, RIPK2, ZNF217, PRKCE, ITGB3, LEP, ACVRL1, E2F1, NFE2L2, CREM, APOA1, SUMO2, NPM1, PTGES, EGF, UPF2, LPL, IL5, ATF4, NGF, RHOA, SYVN1, IL6R, DUSP1, NRL, LY6E, APP, IL12B, ATM, IL17RA, ARNT, NR3C1, BRCA1, RELA, RPS6KB1, PGF, SKI, RARB, ESRRG, CPT1C, MET, KLF6, SMARCB1, IGF2, CCR1, NFATC2, CEBPA, KLF5, HIC1, CYBA, EBF1, IL6ST, UCP2, TNFSF11, PLIN5, RORA, TIMP3, BCL2L1, PINK1, MMP1, PLAT, MRTFB, ZMYND10, BAX, BSG, CNR1, GLI2, APOE, PSEN1, NFKB1, ITGAV, STAT6, SIRT1, NELFB, DNMT3B, PROC, ECSIT, NET1, CIP2A, VEGFA, IRS1, CREBBP, FOXL2, JAG2, IKBKE, MAT1A, SREBF1, SCAP, MAPK14, IFNG, PAF1, TCF7L2, SUMO3, VHL, CLDN7, TNFSF14, ADIPOR1, SREBF2, BDNF, UBE3A, NUPR1, PRKCD, MYOD1, ADA, LTB4R, MAPK8, VDR, MRTFA, NOS2, PGR, LRP6, SPIB, IFI16, PRKCA, RUNX2, TICAM1, PNPLA2, PSEN2, ETS2, SQSTM1, MAP2K3, S100A6, ID3, KDM8, CYP2E1, EIF3E, FHIT, CYP1A2, HOXC8, CDH1, HOXA3, JUN, SNCA, SMAD7, MED1, PTGER4, TWIST1, SATB1, MAP3K14, ESR2, AGT, MBD2, INHBA, CTSG, NR5A2, CDKN2A, SPARC, LONP1, HOXA10, STAT2, HLX, MMP9, CHADL, PRLR, AHI1, TFAP2A, ATG7, PIM1, HSF1, EP400, GPX1, LEPR, HCAR2, TXN, SPP1, SCUBE3, ITK, CYP1A1, SASH1, NAMPT, MYD88, DEF6, NR1I2, JUNB, GHR, F2, CD209, MYB, CIDEC, DDB2, CYP19A1, HIF1A, TAB1, GFI1, TBK1, NCOA2, TSC2, EDN1, INSIG1, FUT8, F2R, IFNGR1, PRKCZ, BNIP3L, ID2, DLL4, WWTR1, RBPJ, AGTR1, TERT, FAS, SP3, TP73, OGA, TLR4, UXT, IL1B, BRD2, CASZ1, TGFBR2, JAK1, SOD2, NCOA3, CYP1B1, TNFRSF1B, CASP3, BRAF, RPTOR, NSD2, F7, CEBPE, LAMA5, MKNK1, IL1RN, GHRL, IL12A, HDAC1, NR4A2, TBX5, FGF21, TLR3, AZGP1, SPDEF, FOXO4, PIK3R1, ADAM15, PLG, ADAM17, CD44, CEBPD, NME1, ZMPSTE24, EPAS1, ELAVL1, GAPDH, HGF, PRL, NLRP3, PAK1, PRKCB, MMP14, XIAP, AHR, SPI1, IL27RA, CEBPB, AIP, SMTNL1, PDGFB, IGF1, NPC1, ATF2, VTN, IRS2, NOX4, SPHK1, EIF2AK4, TGM2, MEF2C, ZEB1, ZNF106, PRKAA1, FOXM1, IKBKB, COMMD1, BMPER, IL15, TREM1, OGT, NPC2, PTPRJ, EFNA2, CCN2, TRPC1, ATP7B, SMARCA2, ID1, CALR, NCR2, SIM2, IPMK, NTRK2, SMAD3, OSM, IL4, SYK, ARRB2, ADIPOQ, TRAF2, CRHR1, FMR1, TLR7, SRC, PPIF, AGER, SAMSN1, TAF4, STK11, MMP2, KDM5B, PIK3CG, ETV5, KRAS, AKT1, CSF3, TLR9, STING1, ACOX1, LGALS1, SMAD2, GSK3B, REL, HNF1A, RARA, OLR1, NFKB2, TGFBR1, NR4A1, RXRA, CD38, HOXD10, HDAC4, AR, SCARB1, EPO, RAC1, EZH2
Column: NIHMS1627845-supplement-2.xls-Table_S1C-Table_S1C_List_of_Upstream_Regulators_at_7_dpi_for_which_a_clear_activation_or_inhibition_prediction_cannot_be_made
Caption: 2016; Krämer et al., 2014; Wang et al., 2011; Figures 1A, 1B, and S1A; **Tables S1**

Genes (916): NLRP3, EHMT2, GFI1, STAT3, ABCC1, ARHGAP21, HEXIM1, INS, AURKB, CD81, PPARA, RAE1, SMTNL1, AREG, IL18, KDM5A, CAV1, HNF4A, THBS1, GATA6, CREM, SLC2A1, HIF3A, IL2, PRNP, MET, IL27RA, GNAQ, SMARCA4, PTPN6, TNFSF10, ITCH, PLIN5, SLC16A3, CYP4F2, PTGER2, PLA2G4A, LIPG, WNT5A, FOS, RXRG, UPF2, CCND1, TOPBP1, CSF3, TNFSF12, JUNB, IFNGR1, NOX1, HSP90AA1, DOCK8, ATF6, HMOX1, CHD4, AKT1, F2RL1, GATA4, ADIPOQ, TNFRSF1B, PIK3R1, JAG2, STAT1, PRKCB, ACSL5, GJA1, ATF4, NR3C1, SKI, TBK1, NCOA3, KLF11, BCL2L1, LY6K, NR1I3, STAT6, FGF8, MAPK8, BAG1, NOTCH1, KCNK9, TGFBR2, NREP, MAP3K1, NOS1, AR, MAP3K14, PTCH1, HSPD1, CYP1A1, SAT1, PNPLA2, COL9A1, GPR37, PTGES, CD3E, SREBF1, ACKR2, FLI1, TFEB, HDAC6, TREM2, AHI1, GDF2, ARF6, RET, TNF, MMP2, RETN, NRL, RBL1, ISL1, FCGR2B, ALDH1A2, INHBA, PLAT, TAB1, CLDN7, SPI1, BCKDK, CEBPA, CD9, COL4A3, CDKN1B, RPTOR, TFAP2B, APOA1, TRPV1, TGFB2, IRF2, TERF2IP, TIMP1, MMP14, IRF7, GH1, MTM1, C5AR1, RCAN1, EFNA3, LEPR, SPRY2, AGTR1, CDH1, TGFBR1, EPHX2, NLRP12, HEY2, F7, SOD2, PTH, MYOCD, DNAJB6, ANXA1, FSHB, DMD, IGF2, SERPINE1, NFYA, CTSG, RXRA, ALOX5, NKX2-1, CD14, JUND, BMPR1B, HMGA1, HEY1, RUNX2, HIC1, RHO, ZEB2, ACVRL1, FBN1, CASP3, RLIM, TP73, PDCD4, LRAT, COMMD1, MITF, FGFR1, XBP1, ADORA2A, PSEN2, IRS2, IL12B, IKBKB, UCP1, S100A8, EFNA2, KLF15, TNFRSF1A, PTP4A3, CNTF, LMNA, BRD4, SMAD1, ECM1, DUSP1, LHCGR, RNASEL, GLI2, AGT, BCL3, ICOS, SMAD2, MMP9, FSHR, NUPR1, FABP4, RELB, KLF6, APP, AHR, CYP19A1, ATP7B, DDB2, CTSS, SUMO2, THPO, EIF3E, ATG7, SPHK1, NFKBIA, ADM, SGK1, HSD11B1, AXL, OGG1, MIA, HSPA5, SP3, CNR1, LRP1, ROCK2, WT1, POU4F1, GHRL, NEK7, CD40LG, CHUK, PCK1, NOS3, KITLG, ZBTB20, NFKB1, NAB2, DNASE2, PPRC1, MMP12, PRKCE, MACROH2A1, LTB4R, DAB2IP, NQO1, ESR1, POU5F1, NOG, COL18A1, CYB5R4, MMP1, PML, CIDEC, TP63, LOXL2, PPM1A, TRAF3, TERT, PIM1, EGR1, IGF1, S100A6, FGF2, NFATC2, DGAT1, PKM, F2R, EPAS1, HMGB1, ERBB2, EGR3, PTPRJ, ERG, PRKCI, IL17RA, THRB, NME1, SELPLG, C3, TFAP2C, TWIST2, PRKAA1, SQSTM1, TRAP1, GLI1, PLA2R1, EGFR, COL6A1, HOXA3, TCF12, BMPER, USP18, SUMO3, CELF1, COL2A1, SMAD4, TASP1, DEF6, ECSIT, FOXA1, SMURF2, POR, IL31, SNAI1, APOE, PAX2, CTLA4, ETS2, PTEN, PAX7, INHA, ADCYAP1, TLR9, RIGI, PRKAA2, NTRK2, MEF2C, SOCS1, KMT2D, VEGFA, MAPK1, SATB1, BGN, SFN, KLF5, IKBKG, ZC3H12A, SPP1, DUSP5, IL4, E2F1, TGFB1, CHADL, GLIS2, PADI2, PRDM1, SERTAD2, IL1A, PIAS1, ATF2, MAPT, MAPKAPK2, IRS1, TIMP3, HIPK2, JUN, STAT4, TSC1, MDM4, MRTFB, MAP4K4, GSK3B, OSM, BSG, CYP1A2, PAX5, PINK1, PDPK1, TLR2, TRAF2, FOSL1, LPIN1, ITGB3, TFAM, EZH2, ETS1, CDK5, IL6R, MEF2D, ITGB1, CREBBP, S100B, CFTR, MYC, GDF9, CREB1, ERBB4, ESR2, GNL3, IL10, IRF8, NR5A2, ITGA1, SOX11, CCR1, UXT, NELFB, VDR, H1-6, SRSF1, NTRK1, BTNL2, WNT3A, IL27, NOD2, CST3, STK11, STAT5A, IKZF1, IL1B, PTH1R, MYD88, HCAR2, REN, HDC, FZD8, ELAVL1, IRF4, EBF1, S100A9, IL21, DCN, MUC1, TRPV4, PDLIM2, ADAM15, KLF2, IL13, CAMK2N2, STUB1, FMO3, GMNN, CSHL1, MAVS, ALB, PTAFR, KDM1A, NEDD9, GPX1, TLR7, RETNLB, OMA1, SASH1, WWOX, TGFB3, CCL2, SCX, LIF, PHB2, BRCA1, BMP15, SCAP, RUVBL1, ATF3, TET2, ZFP36, BDKRB2, C3AR1, MAPK14, RAPGEF3, XIAP, HRAS, MUC4, SMAD7, CXCL12, KDM8, NQO2, MAP2K4, WNT1, SIX1, NCR2, RELA, FOXM1, MB, NDRG1, PLAUR, SOCS6, SFTPD, RPSA, PRDM8, SRF, NOX4, EIF2AK4, YAP1, GATA1, FGFR2, RUNX1, CRP, OGT, MAPK9, SMPD1, BCL6B, MAP2K1, EIF2AK2, HOXA10, LONP1, BCL2, DNMT3B, CAMK4, VEGFB, IL7, CALR, DKK1, PLG, PITX2, ID2, CARM1, CBFB, MLX, OGA, EGLN1, MCAM, G6PC3, IRF5, SNCA, PTX3, ITGB6, RAC1, HIF1A, JAK1, HOXC6, SPARC, TLR3, ADORA2B, NT5E, GADD45A, NPM1, SCUBE3, FOXC2, CRHR1, SRC, PDCD1, LGALS1, RB1, BCL6, PTPN11, CD44, RORA, CEBPE, SAMSN1, IFI16, SPIB, SLC2A4, FOXO1, NCF1, AIP, FGF1, SMARCB1, PRKCQ, NR3C2, RGCC, MAP2K7, INSIG1, NELFE, TCF7L2, DDX17, EGR2, OTX2, SIN3A, HSF1, IL1R1, TXN, SREBF2, EPHB1, EGF, SOX4, CXCL8, PARG, DDX5, NET1, SPRY1, EOMES, ZBED6, MAPK12, CLEC1B, SH3KBP1, SYVN1, DNMT3A, NPC1, DDIT3, VHL, MSR1, KLF4, IFNAR1, ATM, CTNNB1, IFNB1, ICAM1, BTK, ZBTB16, HRG, IGF1R, YBX1, LGALS3, TCF3, NUMB, MYB, DCAF1, HDAC2, TRIM37, LIPE, PDGFC, MDM2, UCP2, LY6E, FKBP4, FOSB, NOTCH3, NGF, IFNG, ID1, PRKCD, HDAC4, FOXO4, PAX6, IL6ST, BDNF, KDR, EFNA5, LAMA5, SCD, MST1, ETV5, TFRC, PROCR, DYRK1A, GAB2, FGF7, NFIL3, GPER1, ELANE, RPS6KB1, STING1, ILK, LATS2, INSR, NPPA, CD38, TSC2, IFIH1, CASZ1, FOXL2, GSK3A, FUT8, PPIF, CDKN2A, WWTR1, UHRF2, CCN2, ADAMTS12, MAPK3, BMP4, PRL, NPC2, ADAM17, PRLR, CYBB, NR1I2, PCM1, OLR1, IL5, FOXO3, NFKB2, CEBPD, CCR5, KEAP1, MAT1A, BAX, SYK, CCN1, IPMK, PSEN1, AZGP1, DICER1, CDKN1A, SPTLC2, CYBA, FOXA2, ASXL2, NR1H2, TREM1, ERBB3, ITGA5, EZR, NR1H4, IRF3, EIF2AK3, LEP, MAP2K3, CD28, THRA, SRSF3, PPARD, HSD17B4, CEBPB, TGM2, ABCB4, REL, NFE2L2, CETP, PROC, CPT1C, STAT5B, SIRT1, KDM5B, PKD1, MYBL2, TNFSF14, APC, ITGAV, EPO, ZMYND10, TSC22D3, TFAP2A, BRD2, ENG, ERN1, TRPC1, ESRRA, STAT2, HDAC5, IRAK4, PRKCA, ZMPSTE24, NRIP1, ELK1, NELFA, MYOD1, BMP7, MKNK1, IL32, DDR1, PYCARD, CHEK1, IL6, IL10RA, CIP2A, CD209, E2F3, IL12A, MAPK13, EDN1, PPP3R1, IFNA2, ABCB6, NRF1, XDH, NCSTN, RICTOR, SALL4, CTR9, BRAF, HSP90B1, MAX, RARA, CD47, PGR, SIX5, PIK3CB, NELFCD, CBX5, BNIP3L, VGLL3, ZNF106, MLXIPL, ANXA7, EFNA4, RBL2, DGCR8, PLA2G10, IL15, VTN, KRAS, MAP3K8, RPS6KA5, HOXD10, PTK2, FAS, MTOR, FN1, PRKG1, TWIST1, PAF1, NR1H3, TAF7L, SMARCA2, HGF, NR4A1, NEUROG1, UBE2I, ELF4, JAK2, ALDH2, TLR4, MAPK7, CLU, MBD2, MAP3K7, ANXA2, SMAD3, VCAN, FHIT, IRF1, TAF4, FGF21, MRTFA, SH3TC2, PTHLH, DSP, ARRB2, SPDEF, TRIM24, CCAR1, GPS2, ALOX15, CCN5, IL17A, HTT, PTGS2, NCOA2, FOXP1, MNT, BMP6, SURF1, F3, SCGB1A1, RAF1, PDGFB, CXCR4, COPS5, ESRRG, MYOG, TAL1, CLCA2, CD40, IRAK3, MECP2, TNFSF11, EIF4G2, HDAC1, MSTN, RIPK2, PLAU, PPARGC1B, LDLR, KISS1R, UBE3A, AGER, RBPJ, SEMA7A, EP400, CYP2E1, ABL1, ABCD1, BMP2, GNAI2, CD24, TICAM1, HOXC8, KL, RABL6, SHC1, CSF2, MED1, NPR1, NOS2, CLCN5, EP300, SP1, PTGER4, TXNIP, PIK3CG, SIM2, HAND2, NRG1, TBX5, F2, LTBR, ADA, LPL, PURA, NSD2, ABCA1, TP53, ZFHX3, PGF, C5, CTSB, ELOVL5, RARG, PRKCZ, SOX2, ADIPOR1, ID3, BID, GHR, IRF9, CSF1, CAMP, DMP1, PPARG, MYCN, HLX, CD69, IGF2BP1, FADD, ACOX1, SH3BP2, RARB, PPARGC1A, PAK1, ADRB3, ARNT, MARK2, PARP1, SAFB, RHOA
Column: NIHMS1627845-supplement-3.xls-Table_S2-Table_S2_List_of_Activated_and_Inhibited_Predicted_Upstream_Regulators_at_14_dpi
Caption: al., 2014; Wang et al., 2011; Figures 1A, 1B, and S1A; Tables S1 and **S2**

Paper: PMC7494019
